Paper: PMC2739227
Gene lists read by software from the paper's tables and supplementary files (Rummagene). Names were converted to human gene symbols, whatever the organism studied; row order is not kept.

Column: 1471-2407-9-300.nxml--Apoptosis
Caption: order of greatest contribution to the model, and the coefficients for each in table **6**  Genes found to correlate in multivariate linear regression analysis using forward selection: coefficients for each gene included in the model by drug or combination testedGeneCisplatin(Constant)GTF2H2IAP2MRP5P53ATM kinaseFPGSmTORTSMCJBIDTopo IMcl-1HER2MVPGemcitabineMRP4DocetaxelGSTπIGFBP2IGFBP1MRP8Cisplatin with GemcitabineBAXHER3MRP3AKTBCL-x(L)EGFRhENT2XRCC5cN IIHPRTRRM1P16TAP2MGMTATP7BKI67TOPO IIaBCRPVEGFCisplatin with DocetaxelAPAF1MLH1PTEN
Genes (23): AKT1 APAF1 BAD BAX BCL2 BID CFLAR DNAJC15 FAS FASLG HSPA1A HSPD1 IGF1 IGF1R IGF2 IGF2R IGFBP1 IGFBP2 MCL1 PIK3CA PTEN STAT3 XIAP

Column: 1471-2407-9-300.nxml--DNA_repair
Genes (18): ATM BRCA1 ERCC1 ERCC2 GTF2H2 HMBS HPRT1 MGMT MLH1 MSH2 MSH6 RAD51 SDHA TBP XPA XRCC1 XRCC5 XRCC6

Column: 1471-2407-9-300.nxml--Proliferation
Genes (10): CDKN2A EGFR ERBB2 ERBB3 ERBB4 HIF1A IFI27 MT-CO2 TP53 VEGFA

Column: 1471-2407-9-300.nxml--Pumps_Detox
Genes (19): ABCC3 ABCC4 ABCC5 ABCG2 ATP7B CES1 CES2 DPYD FPGS GCLC GCLM MVP RRM1 SLC29A1 SLC29A2 SOD1 TAP1 TAP2 UMPS

Column: 1471-2407-9-300.nxml--Unnamed_0
Genes (30): ABCC3 ABCC4 ABCC5 ABCG2 AKT1 APAF1 ATP7B BAX BID CDKN2A DNAJC15 EGFR ERBB2 ERBB3 FPGS GTF2H2 HPRT1 IGFBP1 IGFBP2 MCL1 MGMT MLH1 MVP PTEN RRM1 SLC29A2 TAP2 TP53 VEGFA XRCC5
